Gene lists read by software from the paper's tables and supplementary files (Rummagene). Names were converted to human gene symbols, whatever the organism studied; row order is not kept.

Genes (8): CRHBP, CXCL8, FUT1, GATA2, HLF, MEIS1, MLLT3, PTGS2
Column: pone.0193067.s001.xlsx-BcellProfiles-Supplementary_Table_8
Caption: colon, heart, hypothalamus and kidney using various combinations of cell type fractions (Fig 1A, **S1 Table**)  Sample compositions and distinguisher genes for the analysed datasets.(1) The fractions of various cell types in the mixed rat samples. (2) Rat sample compositions. (3) Rat tissues–best distinguishers. (4) Rat liver distinguishers. (5) Rat brain distinguishers. (6) Rat lung distinguishers. (7) B-cell compositions. (8) B-cell profiles–best distinguishers. (9) B-cell best distinguisher annotations. (10) Yeast cell cycle: Normalized linear expression values of top 20 distinguishers for 4 classes/phases.(XLSX)  Click here for additional data file

Genes (5): CDH1, CTSG, DEFA1, RAB31, TGFBI
Column: pone.0193067.s001.xlsx-BcellProfiles-Unnamed_1

Genes (7): AKAP12, DNTT, HPS4, MOB3B, PAG1, RAG1, SOCS2
Column: pone.0193067.s001.xlsx-BcellProfiles-Unnamed_2

Genes (5): IRF4, LAMP5, MARCKS, RUBCNL, VDR
Column: pone.0193067.s001.xlsx-BcellProfiles-Unnamed_3

Genes (16): AFF3, ANKRD36B, ARR3, BIRC3, DLL1, DUSP5, FCRL1, FCRL2, GPR18, MS4A1, NOTCH2, RALGAPB, RGS2, TAGAP, TSPAN13, TXNIP
Column: pone.0193067.s001.xlsx-BcellProfiles-Unnamed_4

Paper: PMC5832224
